Source: Rummagene, which extracts columns of genes from supplementary tables. Genes are given as human symbols even where the study used another organism, and not in the table's order.

Genes (10): TLR1, TLR10, TLR2, TLR3, TLR4, TLR5, TLR6, TLR7, TLR8, TLR9
Column: v1.xml-Table_1-Gene

Paper: PMC4788813
